Source: Rummagene, which extracts columns of genes from supplementary tables. Genes are given as human symbols even where the study used another organism, and not in the table's order.

Genes (230): ADAM12 ADAM28 ADAMDEC1 AK4 AKR1B10 ALDH18A1 ANKRD22 ANLN ANP32E ASPM ATP10B AURKA BAIAP2L1 BIK BIRC5 BIVM BRIP1 BUB1 BUB1B C2CD4A CCNA2 CCNB1 CCNB2 CCNE2 CD24 CDC20 CDC6 CDCA3 CDCA7 CDH3 CDK1 CDKN2A CDKN3 CEACAM5 CEMIP CENPA CENPF CENPK CENPU CEP55 CFB CHEK1 COL10A1 COL11A1 COL1A1 COL1A2 COL3A1 COL5A1 COL5A2 COMP COXFA4L3 CP CRABP2 CST1 CTHRC1 CTTN CXCL13 CXCL14 DEPDC1 DEPDC1B DEPDC7 DIO2 DLGAP5 DNAH14 DNAJC12 E2F8 ECT2 EFNA4 EGLN3 ERO1A ETV4 EZH2 FAM131C FAM199X FANCI FAP FBXO32 FERMT1 FHL2 FIGNL1 FKBP11 FNDC1 FOXM1 FUT2 FUT3 GALNT7 GCNT3 GINS1 GINS2 GJB2 GMNN GOLM1 GPR37 GPR87 GPT2 GPX2 GPX8 GREM1 GTSE1 H2BC5 HJURP HMGA2 HMGB3 HMMR HOXB7 HS6ST2 IGF2BP3 IGFBP3 IGL IGSF9 INAVA IQGAP3 ITGA11 JPT1 KDELR2 KDELR3 KIF11 KIF14 KIF15 KIF20A KIF2C KIF4A KISS1R KNL1 LGR4 LGSN LRRC15 MAD2L1 MAP7D2 MCM2 MCM4 MDK MELK MFAP2 MKI67 MMP1 MMP10 MMP11 MMP12 MMP7 MMP9 MND1 MSI2 MXRA5 NALCN NCAPG NDC80 NEK2 NGEF NLN NME1 NMU NQO1 NUF2 NUSAP1 OCIAD2 OTUD7B P3H4 PAFAH1B3 PAICS PBK PCDH7 PCLAF PCP4 PDIA4 PGM2L1 PLAU PLOD2 PLPP2 POU2AF1 PRC1 PROM2 PROSER2 PRR11 PSAT1 PSPH PTTG1 PYCR1 QDPR RGS17 RHBDL2 RMI2 RRM2 S100A2 SACK1A SCG5 SERINC2 SEZ6L2 SHCBP1 SIX1 SLC2A1 SLC2A5 SLC44A5 SLC7A11 SORD SOX4 SPAG4 SPINK1 SPP1 SRD5A1 SRD5A3 SRPX2 STIL STYK1 SULF1 TCN1 TFAP2A THBS2 THY1 TK1 TMEM177 TMPRSS4 TNPO1 TOP2A TOX3 TPBG TPX2 TRIM2 TRIM59 TTK TUBB2B TYMS UBE2C UBE2T UGT8 UHRF1 UQCC2 WDR72 XDH ZWINT
Column: sj-xlsx-1-bbi-10.1177_11779322221088796.xlsx-common_DEGs-Common_UP_regulated_DEGs; sj-xlsx-1-bbi-10.1177_11779322221088796.xlsx-Common_UP_regulated_DEGs-Common_UP_regulated_DEGs; sj-xlsx-1-bbi-10.1177_11779322221088796.xlsx-Common_UP_regulated_DEGs-Common_UP_regulated_DEGs_1; sj-xlsx-1-bbi-10.1177_11779322221088796.xlsx-Common_UP_regulated_DEGs-GSE27262; sj-xlsx-1-bbi-10.1177_11779322221088796.xlsx-Common_UP_regulated_DEGs-GSE102287
Caption: sj-xlsx-1-bbi-10.1177_11779322221088796 – Supplemental material for Integrative Analysis for Identification of Therapeutic Targets and Prognostic Signatures in Non-Small Cell Lung Cancer  Click here for additional data file

Genes (693): ABCA3 ABCA6 ABCA8 ABCB5 ABCC4 ABCG2 ABHD6 ABI3BP ABLIM3 ACACB ACADL ACE ACKR1 ACSL4 ACSS3 ACVRL1 ADAMTS1 ADAMTS8 ADAMTS9 ADAMTSL3 ADAMTSL4 ADARB1 ADCY4 ADGRD1 ADGRE1 ADGRG6 ADGRL2 ADH1B ADIRF ADRB1 ADRB2 ADTRP AFAP1L1 AFF3 AGER AGTR1 AGTR2 AHNAK AIF1L AKAP12 ALKAL2 ALOX5AP ANGPT1 ANGPTL1 ANK2 ANKRD29 ANOS1 ANXA1 ANXA3 AOC3 AOX1 APOLD1 AQP1 AQP4 ARAP3 ARC ARGLU1 ARHGAP29 ARHGAP31 ARHGAP6 ARHGEF10 ARHGEF15 ARHGEF26 ARRB1 ARSD ASPA ATF3 ATOH8 ATP1A2 BCHE BMP2 BMP5 BNIP2 BRWD1 BTNL9 C11orf96 C14orf132 C1QTNF7 C1orf115 C1orf21 C1orf74 C7 CA2 CA3 CA4 CAB39L CACNA2D2 CADM1 CALCRL CALU CAMK2N1 CASKIN2 CAT CATSPERG CAV1 CAV2 CAVIN1 CAVIN2 CBFA2T3 CBL CBX7 CCBE1 CCDC50 CCDC68 CCDC85A CCL2 CCL23 CCM2L CCN1 CCN5 CD274 CD300LG CD36 CD52 CD69 CD93 CDH19 CDH5 CDKN1C CDKN2B CDO1 CEBPD CELF2 CES1 CFD CFL2 CFP CGNL1 CHD1L CHRDL1 CIMIP1 CLDN11 CLDN18 CLDN5 CLEC12A CLEC14A CLEC1A CLEC2B CLEC3B CLIC3 CLIC5 CLU CMTM2 CNGA4 CNRIP1 CNTN6 COL13A1 COL4A3 COL6A6 CORIN CORO2B COX4I2 COX7A1 CPA3 CPB2 CPED1 CRACDL CRIM1 CRTAC1 CSF3 CSRNP1 CTNNAL1 CX3CR1 CXCL2 CXCL3 CXCL5 CXCR2 CYB5R1 CYBRD1 CYP4B1 CYRIA CYS1 CYYR1 DACH1 DAPK2 DENND2A DENND3 DENND5B DEPP1 DES DHRS7 DKK2 DLC1 DMAC2L DNAJB4 DNASE1L3 DOCK4 DPEP2 DPT DPYSL2 DST DTWD1 DUOX1 DUSP1 DYNLRB2 EBF1 ECM2 ECRG4 ECSCR EDN1 EDNRB EFCC1 EFEMP1 EIF1 EIF4E3 ELAPOR2 EMCN EML1 EMP1 EMP2 ENTREP1 EPAS1 EPB41L5 ERG ESAM EYA4 FABP4 FAM107A FAM13C FAM162B FAM167A FAM241A FAR2 FAT3 FAXDC2 FBLN1 FBLN5 FCN1 FCN3 FERMT2 FEZ1 FGD5 FGF2 FGFR4 FGR FHL1 FHL5 FIBIN FILIP1 FKBP1B FLI1 FLRT3 FMO2 FMO3 FOS FOSB FOXF1 FOXF2 FPR2 FRAS1 FRMD3 FRY FRZB FXYD1 FXYD6 FYN FZD4 GADD45B GALNT18 GATA2 GATA6 GATM GCOM1 GDF10 GIMAP1 GIMAP5 GIMAP6 GIMAP7 GIMAP8 GIPC2 GJA5 GKN2 GLDN GLIPR2 GNG11 GNLY GPC3 GPIHBP1 GPM6A GPM6B GPR146 GPX3 GRAMD2A GRIA1 GRK5 GSG1 H3-3B HACD1 HBB HBEGF HECW2 HEG1 HHIP HIF3A HIGD1B HLF HNRNPL HOXA5 HPGD HSD17B6 HSPA12B HSPB6 HSPB8 HYAL1 HYAL2 ICAM2 ID1 ID4 IFT27 IFT57 IGSF10 IL18R1 IL18RAP IL1B IL33 IL33R IL40 IL6 IL7R INMT IRAK3 ISM1 ITGA1 ITGA8 ITIH5 ITM2A JAM2 JAM3 JCAD JUND KANK2 KANK3 KCNAB1 KCNK3 KCNT2 KDR KIAA0040 KL KLB KLF2 KLF4 KLF6 KLF9 KLRF1 KRT4 KRT7 LAMP3 LDB2 LDLR LEPR LGALSL LGI3 LHFPL6 LIFR LILRA2 LIMCH1 LIMS2 LMCD1 LMLN LMO2 LMO7 LMOD1 LPL LRCH2 LRRC32 LRRC36 LRRC7 LRRFIP1 LRRK2 LRRN3 LSAMP LTBP4 LYVE1 MAFF MAL MAMDC2 MAOB MAP2 MAP3K8 MARCO MCEMP1 MCOLN3 MFAP4 MME MMP19 MMRN1 MMRN2 MROH1 MS4A15 MS4A2 MSR1 MSRB3 MT1M MTARC2 MTURN MYADM MYCT1 MYH10 MYH11 MYL9 MYO5A MYRF NAIF1 NAP1L5 NBEAL2 NCKAP5 NDNF NDRG2 NEBL NEDD4L NEDD9 NEGR1 NES NEXN NFASC NHSL1 NOSTRIN NOTCH4 NPNT NPR1 NR4A1 NR4A3 NTN4 NTNG1 OGN OLFML1 OLR1 OSCAR OSR1 OTUD1 P2RY14 P3H2 PALMD PAQR5 PARPBP PCARE PCDH17 PCDH9 PCOLCE2 PDE2A PDE3B PDE4A PDE5A PDE8B PDK4 PDLIM2 PDLIM3 PDZD2 PEAK1 PEAR1 PEBP4 PECAM1 PELO PGAP1 PGC PGM5 PHACTR2 PID1 PIP5K1B PKD1L2 PKIG PKNOX2 PLA1A PLA2G1B PLAC9 PLCB4 PLCE1 PLEKHH2 PLLP PLPP3 PODXL PPARGC1A PPBP PPME1 PPP1R14A PPP1R15A PRDM15 PRELP PREX2 PRICKLE2 PRKCE PROK2 PROS1 PRX PSTK PTGDS PTGER4 PTGS2 PTPN21 PTPN4 PTPRB PTPRD PTPRM PTX3 QKI RAB11A RAB11FIP1 RAB8B RAI2 RAMP2 RAMP3 RAP1A RAPGEF4 RASIP1 RASL12 RASSF2 RASSF8 RBM43 RBMS2 RBMS3 RCAN1 RECK REEP1 RERG RETN RETREG1 RFLNB RFX2 RGCC RGS13 RHOJ RNF144B RNF182 ROBO2 ROBO4 ROR1 RORA RRAS RTKN2 RTN1 RUNX1T1 RXFP1 S100A12 S100A3 S100A4 S1PR1 SAMD4A SASH1 SBSPON SCAI SCARA5 SCEL SCGB1A1 SCGB3A2 SCN4B SCN7A SCNN1G SCRN2 SEC14L4 SECISBP2L SELE SELP SEMA3B SEMA3G SEMA5A SEMA6A SEPTIN4 SEPTIN8 SERPINA1 SERTAD4 SERTM1 SFTPA2 SFTPB SFTPC SFTPD SGCE SGCG SH2D3C SH3GL3 SH3RF2 SHANK3 SHC3 SHLD1 SHROOM4 SLC14A1 SLC1A1 SLC25A25 SLC25A35 SLC25A42 SLC39A8 SLC46A2 SLC5A9 SLC6A19 SLC6A4 SLCO2A1 SLCO4A1 SLIT2 SLIT3 SMAD6 SMAD9 SNRK SNTN SNX1 SOCS2 SOCS3 SORBS1 SOSTDC1 SOX17 SOX7 SPARCL1 SPART SPIDR SPMIP6 SPOCK2 SPRYD7 SPTBN1 SRPX SSTR1 ST6GALNAC3 ST6GALNAC5 STARD13 STX11 STXBP6 STYX SUSD2 SVEP1 SYNE1 SYNE3 SYNM SYNPO2 SYNPR TACC1 TAL1 TBX2 TBX5 TCEAL2 TCEAL7 TCF21 TEK TEN1 TENT5B TGFBR2 TGFBR3 THBD TIE1 TIMP3 TLR4 TMEM100 TMEM139 TMEM178A TMEM204 TMEM47 TMEM64 TMEM74B TMEM88 TNFRSF10D TNNC1 TNS1 TNXB TOX2 TPPP TPPP3 TPSAB1 TPSB2 TRHDE TRIB1 TRPC6 TSPAN12 TSPAN7 TTC28 TTN TUBB1 TXNL1 U2AF1 U2SURP UPK3B VAPA VEGFD VEPH1 VGLL3 VIPR1 VSIG4 VSIR VWF WASF3 WFDC1 WFS1 WIF1 WRAP73 WWC2 ZBED2 ZBTB16 ZC3H12C ZEB1 ZEB2 ZFP36 ZFPM2 ZNF106 ZNF182 ZNF207 ZNF326 ZNF385B ZNF554
Column: sj-xlsx-1-bbi-10.1177_11779322221088796.xlsx-common_DEGs-Common_Down_regulated_DEGs; sj-xlsx-1-bbi-10.1177_11779322221088796.xlsx-Common_Down_regulated_DEGs-GSE18842; sj-xlsx-1-bbi-10.1177_11779322221088796.xlsx-Common_Down_regulated_DEGs-GSE19804; sj-xlsx-1-bbi-10.1177_11779322221088796.xlsx-Common_Down_regulated_DEGs-GSE27262; sj-xlsx-1-bbi-10.1177_11779322221088796.xlsx-Common_Down_regulated_DEGs-GSE102287

Paper: PMC9003654
